Source: Rummagene, which extracts columns of genes from supplementary tables. Genes are given as human symbols even where the study used another organism, and not in the table's order.

Genes (12): GAPDH, MAPK8, TICAM1, TLR1, TLR2, TLR3, TLR4, TLR5, TLR6, TLR7, TLR8, TLR9
Column: 12917_2024_Article_4220.nxml-Table_1-Genes

Paper: PMC11316325
